Paper: PMC11303978
Gene lists read by software from the paper's tables and supplementary files (Rummagene). Names were converted to human gene symbols, whatever the organism studied; row order is not kept.

Column: HEM3-8-e142-s001.docx-0-Table_S1_nCounter_Human_Immunology_V2_Panel_Gene_List
Genes (73): CCL26 ARHGDIB ADA CCL15 CASP8 CCL24 BCL6 CCL16 CCL4 AHR CCL11 AIRE ARG2 ATM C3 CASP3 BCL10 CCL3 CASP2 C5 CCL5 C6 BST1 CCL19 C1QA BID BST2 BATF3 CASP10 C1QBP BTK CCL8 ATG7 CCL20 C8G CCL18 ABCB1 BLNK ATG12 AICDA B2M CCL22 CCL7 BCL3 APP BTLA C2 CARD9 C7 B3GAT1 BCAP31 ATG5 C1QB CCL13 CASP1 ATG16L1 BAX C1S BCL2L11 CCL2 ATG10 C4BPA C9 C8B ARG1 C8A RTRAF BCL2 CAMP BATF C1R ABL1 CCL23

Column: HEM3-8-e142-s001.docx-0-Table_S1_nCounter_Human_Immunology_V2_Panel_Gene_List_1
Genes (70): CD40LG CD22 CD59 CCR8 CD209 CD6 CD44 CD1D CD14 CD244 CD86 CD276 CD163 CDKN1A CD24 CD70 CD82 CFI CD55 CD36 CD28 CCR10 CEBPB CCR5 CCR1 CD160 CCRL2 CCR2 CD8B CEACAM8 CD247 CD274 CFD CFB CEACAM6 POLR1G CD46 CD40 CD1A CHUK CD79A CD9 CD3D CD164 CD3E CD7 CD27 CD48 CCND3 CD53 CD58 CD80 CD79B CD83 CFP CD5 CD19 CD96 CFH CD99 CD74 CD8A CD4 CD34 CD81 CD2 CCR6 CCR7 CEACAM1 CDH5

Column: HEM3-8-e142-s001.docx-0-Table_S1_nCounter_Human_Immunology_V2_Panel_Gene_List_2
Genes (70): CX3CL1 CMKLR1 EGR2 GATA3 CRADD FOXP3 ETS1 CLEC4A GFI1 CR1 GNLY FAS CXCL11 CLEC6A CLEC5A FCAR GPI CXCR2 CLU CYBB CTSG FKBP5 CXCL9 CTNNB1 FYN ENTPD1 CIITA DEFB4A FN1 CXCL12 CLEC4E DEFB103B CUL9 EOMES CTSS DEFB103A FCGR2A CSF1R CTSC GBP5 CLEC7A CX3CR1 FCGR2B FCER1G FCER1A DEFB1 GBP1 CXCL1 GPR183 CXCR6 EDNRB GP1BB CR2 CISH DUSP4 CXCL2 CSF3R CXCR4 FCGRT CXCR1 CXCL13 EGR1 CXCL10 CSF2RB FADD CXCR3 DPP4 CSF2 CSF1 EBI3

Column: HEM3-8-e142-s001.docx-0-Table_S1_nCounter_Human_Immunology_V2_Panel_Gene_List_3
Genes (74): IKZF3 IL18R1 IL15 IL2 IFI35 IFNG IL18 HLA-DPA1 ICAM3 IKBKG HAVCR2 IKZF1 IL1R1 IL1A HLA-C HLA-DRB1 IL17A HLA-DMB IFITM1 HRAS IL12RB1 IL33R HLA-DQA1 IL10 IFNAR1 HLA-B ICOSLG IL13RA1 IFIT2 IFIH1 GZMB IDO1 IL1RAP IL11RA IGF2R HFE IL18RAP IFNAR2 ICAM5 HLA-A IL1R2 IFI16 HLA-DRB3 ICOS IL10RA IL36R GZMK IL12A IL12B HLA-DQB1 IL16 IL17B ICAM4 IL13 IL19 IFNGR1 HLA-DOB IKZF2 ICAM1 IFNA2 IFNB1 ICAM2 IL17F HLA-DMA IL20 HLA-DPB1 IL1RN HAMP HLA-DRA IKBKB IKBKE ELP1 GZMA IL1B

Column: HEM3-8-e142-s001.docx-0-Table_S1_nCounter_Human_Immunology_V2_Panel_Gene_List_4
Genes (69): IL4R KLRB1 IL2RA IRAK3 KIR3DL2 IFNL2 JAK2 ITGB1 IFNL1 ITGA2B KLRG2 KLRF2 ITLN2 CXCL8 IL7 IL23A ILF3 IRAK4 IL7R KLRC2 IL22 ITLN1 KIT IRAK2 JAK3 IRF8 IL4 ITGB2 IL26 KIR3DL3 KLRG1 IRF1 ITGA6 IL32 IRGM KLRF1 IRF5 IL2RB IL6 IL3 KLRC4 ITGA5 KLRD1 IL5 IL23R IRAK1 IRF7 IRF3 IL2RG IL6R KLRC3 IL9 LAG3 JAK1 IL22RA2 ITGAE KLRC1 IL21 ITGAX KLRK1 KCNJ2 IL21R ITGAL IL27 IL6ST ITGAM KIR3DL1 IRF4 ITGA4

Column: HEM3-8-e142-s001.docx-0-Table_S1_nCounter_Human_Immunology_V2_Panel_Gene_List_5
Genes (75): MAPK11 LTB4R MBP MARCO LCP2 PDCD1LG2 NCAM1 MCL1 NFATC2 MASP2 MAF MAP4K4 LAMP3 MAP4K1 MME PDCD1 NFATC1 MAPK14 NFATC3 PDCD2 MBL2 NOTCH2 MRC1 LIF LILRA5 LAIR1 LILRA1 LILRB5 LILRB4 NT5E MR1 NCR1 NOTCH1 PIGR LILRB1 NCF4 LILRA3 LITAF PAX5 MSR1 LTB4R2 MIF LEF1 LTBR NFKBIA NFIL3 NOS2 MS4A1 NOD1 MASP1 LILRB2 LILRB3 LGALS3 LILRA4 LILRA6 LTA MALT1 LTF NOD2 PDGFRB LY96 NFKB1 PECAM1 PDGFB NLRP3 LILRA2 LCK MX1 MUC1 NFKBIZ MYD88 MAPKAPK2 MAP4K2 NFKB2 MAPK1

Column: HEM3-8-e142-s001.docx-0-Table_S1_nCounter_Human_Immunology_V2_Panel_Gene_List_6
Genes (73): SKI RAG2 PLA2G2E PTPN22 SELPLG SLAMF1 RAG1 PSMB10 PSMB9 S1PR1 SELL PSMD7 SERPING1 SMAD5 PSMC2 RELA RUNX1 TBK1 PPBP STAT5A PTAFR PLAAT4 S100A9 PTPN2 PLAU SIGIRR PTPN6 SOCS3 PPARG SOCS1 PLAUR POU2F2 SYK TAL1 PTGER4 SMAD3 PRDM1 STAT5B STAT2 TAPBP SH2D1A PRKCD RAF1 PTGS2 TAP2 SLC2A1 PLA2G2A S100A8 SELE PSMB5 TAGAP STAT6 PSMB8 TAP1 STAT1 SRC TCF7 SPP1 STAT3 PRF1 TBX21 RELB PYCARD TGFB1 SLAMF6 PML STAT4 PSMB7 TCF4 RORC SLAMF7 TFRC PTK2

Column: HEM3-8-e142-s001.docx-0-Table_S1_nCounter_Human_Immunology_V2_Panel_Gene_List_7
Genes (54): TNFRSF4 TLR8 TNFSF15 TLR5 TGFBI TRAF1 TNFSF4 TLR4 TRAF6 VCAM1 TNFRSF8 STING1 ZBTB16 TGFBR1 TNFRSF11A TNFAIP6 TP53 TYK2 XCR1 TNFRSF1B UBE2L3 TNFSF12 TIGIT TNFSF13B THY1 VTN TNFRSF10C TNFRSF14 TNFRSF17 TLR2 TLR7 TIRAP TNFRSF13C ZAP70 TRAF3 TICAM1 TLR9 TNFSF11 TNFRSF9 TLR1 TLR3 TRAF4 TNFRSF13B TNFSF8 TNFAIP3 TOLLIP TRAF2 XCL1 XBP1 TNFSF10 ZEB1 TRAF5 TNF TGFBR2

Column: HEM3-8-e142-s001.docx-1-Panel_1
Genes (5): NCAM1 CD14 CD8A CD19 CD4
